Source: Rummagene, which extracts columns of genes from supplementary tables. Genes are given as human symbols even where the study used another organism, and not in the table's order.

Genes (76): ADA ARTN AXIN1 CCL11 CCL13 CCL19 CCL2 CCL20 CCL23 CCL25 CCL28 CCL3 CCL4 CCL7 CCL8 CD244 CD274 CD40 CD5 CD6 CD8A CDCP1 CSF1 CST5 CX3CL1 CXCL1 CXCL10 CXCL11 CXCL5 CXCL6 CXCL8 CXCL9 DNER FGF19 GDNF HGF IFNG IL10 IL10RB IL12B IL13 IL17A IL17C IL18 IL2 IL20RA IL2RB IL33 IL4 IL5 IL6 IL7 KITLG LIF LIFR LTA MMP10 NGF NRTN NTF3 OSM S100A12 SIRT2 SLAMF1 STAMBP SULT1A1 TGFA TNF TNFRSF11B TNFRSF9 TNFSF10 TNFSF11 TNFSF12 TNFSF14 TSLP VEGFA
Column: fneur-16-1615152.nxml-Table_2-Proteins

Genes (18): ADA CCL3 CCL4 CD6 CDCP1 CX3CL1 CXCL8 IL18 IL7 KITLG OSM S100A12 SIRT2 STAMBP SULT1A1 TGFA TNFSF12 TNFSF14
Column: fneur-16-1615152.nxml-Table_3-Proteins

Paper: PMC12310730
